Paper: PMC13646131
Source: Rummagene, which extracts columns of genes from supplementary tables. Genes are given as human symbols even where the study used another organism, and not in the table's order.

Column: Table1.docx-0-Specifity
Genes (15): PTPRC CD19 IL7R CD8A NCAM1 FCGR3B CD24 CD38 CD14 ENTPD1 CD4 CCR7 CD28 IL3RA CXCR5
